Paper: PMC11213058 (part 2 of 3)
Source: Rummagene, which extracts columns of genes from supplementary tables. Genes are given as human symbols even where the study used another organism, and not in the table's order.

Column: media-1.xlsx-ST3_PoPS_genes-ensemblID
Genes (1118): A4GALT, AAK1, ABCC9, ABCG1, ACE, ACO2, ACR, ACSL1, ACTA1, ACTB, ACTG1, ACTN1, ACTN4, ACVR1B, ACVR2A, ACVR2B, ADA, ADAM17, ADAMTS20, ADARB2, ADCY1, ADCY2, ADCY8, ADD1, ADD2, ADGRB3, ADGRL3, ADGRV1, ADM2, ADSL, AFF3, AGFG1, AGO2, AGT, AGTR1, AHR, AKT1, AKT3, ALDH1A1, ALDOC, ALG12, AMPH, ANAPC2, ANGPT1, ANK1, ANK3, ANKRD54, ANKS1B, ANXA1, AP2A1, AP2B1, AP2S1, APBA1, APBA2, APC, APOA1, APOA2, APOA5, APOB, APOBEC3A, APOBEC3B, APOBEC3C, APOBEC3D, APOBEC3F, APOBEC3G, APOBEC3H, APOC1, APOC3, APOE, APOM, APP, ARF3, ARFGAP3, ARGLU1, ARHGAP8, ARHGDIB, ARID5B, ARRB1, ARSA, ASTN2, ATF4, ATP10A, ATP2B1, ATP2B2, ATP5F1B, ATP5MGL, ATXN1, ATXN10, AURKB, AXL, B4GALT1, BAD, BAIAP2L2, BATF, BAX, BBS4, BCL11A, BCL11B, BCL2, BCL2L11, BCL3, BCL6, BDNF, BHLHE40, BIK, BLOC1S1, BMP4, BMPR2, BRCA1, BRD1, C1QA, C1QB, C1QTNF4, C1orf56, C22orf23, CACNA1A, CACNA1B, CACNA1C, CACNA1D, CACNA1E, CACNA1I, CACNA2D1, CACNB1, CACNB2, CACNB4, CACNG8, CADM2, CADPS, CADPS2, CALM1, CALM2, CALR, CAMK2A, CAMK2B, CAMK2N1, CAMK4, CASP1, CASP3, CASP5, CAV1, CBFA2T3, CBL, CBLN2, CBX6, CBX7, CBY1, CCDC134, CCDC88A, CCK, CCND1, CCND2, CCR2, CCR6, CCR7, CD14, CD209, CD226, CD247, CD28, CD2AP, CD34, CD36, CD38, CD3E, CD3G, CD4, CD44, CD47, CD55, CD68, CD74, CD83, CD8A, CDC20, CDC42EP1, CDH1, CDH5, CDH6, CDK1, CDK4, CDK5, CDK5R1, CDK6, CDKN1A, CDKN1B, CDKN1C, CDKN2A, CDKN2C, CDKN2D, CDPF1, CEBPB, CELF1, CELF2, CELF3, CELF4, CELSR1, CENPM, CEP55, CERK, CETP, CFD, CH25H, CHADL, CHD4, CHD5, CHD7, CHKB, CHN1, CHN2, CHST1, CIMAP1B, CKB, CLASP2, CLEC4E, CLU, CNN2, CNR1, CNTN4, COL1A1, COL1A2, COX4I2, COX7A2L, CPA3, CPED1, CPNE5, CPT1B, CREB1, CREBBP, CRELD2, CREM, CRIP2, CRYAB, CSDC2, CSF1R, CSF2, CSK, CSNK1E, CTLA4, CTNNA2, CTNNB1, CTNND2, CTSL, CUBN, CUL1, CUL3, CX3CR1, CXCL10, CXCL12, CXCR6, CYB5R3, CYLD, CYP2D6, DAB1, DAB2, DBN1, DCC, DDIT3, DDX17, DENND6B, DESI1, DGKI, DGKZ, DLC1, DLG1, DLG2, DLG4, DLGAP1, DLGAP2, DLL4, DLX2, DMC1, DNAJB7, DNAJC11, DNAL4, DNM1, DNM2, DOCK3, DPEP1, DPYSL2, DRD2, DRD3, DRD4, DSCAM, DSCAML1, DST, DUSP4, DUSP5, DUSP6, DVL1, EBF1, ECE1, EFCAB6, EGFR, EGR1, EIF3L, ELAVL3, ELOVL4, EML5, ENG, ENTHD1, EOMES, EP300, EPB41L3, EPHA3, EPHA4, EPHB6, EPS15, ERBB3, ERBB4, ESR1, ESR2, EZH2, FAM227A, FANCC, FAS, FASN, FBLN1, FCER1A, FCER1G, FGF10, FGF14, FGFR2, FGFR3, FKBP1A, FLI1, FLT1, FMN2, FN1, FOS, FOSL2, FOXA2, FOXP1, FOXP2, FRMD4A, FRMD5, FSCN1, FURIN, FYN, FZR1, G3BP2, GABRA1, GABRA2, GABRA5, GABRB1, GABRB2, GABRB3, GABRD, GABRG2, GABRG3, GADD45B, GALR3, GAPDH, GATA3, GATA4, GATA6, GATAD2B, GBP5, GCAT, GCDH, GCG, GCH1, GDNF, GFAP, GFER, GFPT2, GGA1, GIMAP5, GLI3, GNAI2, GNAI3, GNAO1, GNAS, GNB1, GNB2, GNB3, GNB4, GOLGA3, GPM6A, GPR141, GPR183, GPX2, GPX4, GRAMD4, GRAP2, GRB2, GRIA1, GRIA2, GRIA4, GRID2, GRIK2, GRIK3, GRIN1, GRM5, GRM7, GSK3B, GTPBP1, GTSE1, H1-0, H1-5, H2AZ1, H2AZ2, H2BC21, HAND2, HDAC1, HDAC10, HDAC2, HDAC4, HDAC5, HDAC9, HES1, HHEX, HIF1A, HIPK2, HLA-DQA1, HLA-DQB1, HLA-DRB1, HLA-G, HMGA2, HMGB1, HMOX1, HNF4A, HNRNPA1, HNRNPH1, HNRNPK, HOMER1, HOXA5, HP, HSD11B2, HSP90AA1, HSP90AB1, HSPA4, HSPA5, HSPA6, HSPB1, HSPD1, HSPG2, HTT, ICAM1, ICOS, ID4, IFITM3, IFNG, IFNGR1, IGF1, IGF1R, IGF2, IGF2BP2, IGF2R, IGFBP3, IGFBP4, IGFBP7, IGSF6, IKZF1, IL10, IL12A, IL12B, IL12RB1, IL17A, IL17REL, IL18, IL18R1, IL18RAP, IL1B, IL2, IL20RB, IL23A, IL23R, IL27RA, IL4, IL4R, IL6, IL6ST, ILK, INF2, INHA, INPP5D, INS, INSR, IRAG2, IRAK2, IRF1, IRF4, IRF8, IRS1, ITCH, ITGA1, ITGA4, ITGA5, ITGAM, ITGAV, ITGB1, ITGB2, ITGB3, ITGB7, ITPR1, JAK1, JAK2, JAK3, JOSD1, JUN, JUNB, KALRN, KCNB2, KCNC2, KCND2, KCND3, KCNIP4, KCNJ3, KCNJ4, KCNMA1, KCNN4, KDELR3, KEAP1, KIAA0930, KIF1A, KIF5A, KIF5C, KIRREL3, KIT, KLC1, KLC2, KLF2, KLHDC7B, KLHL21, KMT2A, L3MBTL2, LAMA1, LAMA2, LAMB1, LAMC1, LAPTM5, LAT, LATS1, LCAT, LCP2, LDB1, LDB2, LDLR, LDLRAP1, LEF1, LEP, LEPR, LETM1, LGALS1, LGALS2, LHX5, LHX9, LIF, LIMD2, LIPC, LIPG, LMF2, LMNA, LPIN1, LPL, LRP1, LRP6, LRRC7, LRRK2, LSAMP, LSR, LTB, LUC7L3, LYN, MACROD2, MAD1L1, MADD, MAF, MAFF, MAGI2, MAML1, MAML3, MAN2A1, MAP3K7, MAPK1, MAPK10, MAPK11, MAPK12, MAPK14, MAPK3, MAPK8, MAPK8IP2, MAPK9, MAPT, MARK1, MARK2, MCAT, MCHR1, MCTP1, MDGA2, MECOM, MEF2A, MEF2C, MEFV, MEI1, MEIS2, MEN1, MGAT3, MGLL, MICAL2, MICALL1, MIDN, MIEF1, MIOX, MLC1, MLH1, MME, MMP16, MOV10L1, MPPED1, MRTFA, MS4A4A, MSH3, MSI2, MSRA, MT1E, MT1G, MTA2, MTOR, MVB12B, MYC, MYH11, MYO3B, MYO5A, MYOCD, MYOD1, MYT1L, NAGA, NALF1, NCAM1, NCAM2, NCAPH2, NCF4, NCK2, NCKAP1L, NCOA6, NCOR1, NCOR2, NDEL1, NDUFA6, NECTIN2, NEDD4, NEDD4L, NEGR1, NELL1, NEUROD1, NF1, NFAM1, NFATC2, NFIB, NFIL3, NFIX, NFKB1, NFKB2, NFKBIA, NFKBIZ, NIPBL, NKX2-2, NKX2-5, NLGN1, NLRP3, NME3, NME4, NOD2, NOG, NOS3, NOTCH1, NOTCH2, NOVA1, NPAS3, NPC1, NPEPPS, NPR3, NPTXR, NR1H3, NR2F2, NR3C1, NR4A1, NR4A2, NR4A3, NRCAM, NRG1, NRP1, NRXN1, NRXN3, NT5C, NTRK2, NTRK3, NUMA1, NUP50, NUPR1, OGA, OLIG1, OLIG2, OLR1, OPCML, OTX2, PABPC1, PACSIN2, PAFAH1B1, PAMR1, PANX2, PARK7, PARVB, PARVG, PBX3, PCDH15, PCDH17, PCDH7, PCDH9, PCDHGA1, PCDHGA11, PCDHGA12, PCDHGA2, PCDHGA4, PCDHGA6, PCDHGA7, PCDHGA8, PCDHGA9, PCDHGB2, PCDHGB3, PCDHGB4, PCDHGB6, PCDHGB7, PCSK1, PCSK2, PCSK7, PDE10A, PDE11A, PDE1B, PDE4B, PDE4D, PDGFB, PDGFRA, PDGFRB, PDXP, PFKFB3, PFN1, PHACTR1, PHB2, PHETA2, PHF21B, PHF5A, PICK1, PIK3C2A, PIK3R1, PIM1, PIM3, PINK1, PKDREJ, PKIA, PKIB, PLA2G6, PLA2G7, PLAC8, PLAUR, PLCB1, PLCB4, PLCG1, PLCG2, PLEK, PLG, PLK1, PLPP3, PLXNA2, PLXNA4, PLXNB2, PMAIP1, PML, PMM1, PNPLA3, PNPLA5, POLDIP3, POLR2F, POLR3H, POU3F2, PPARA, PPARG, PPARGC1A, PPARGC1B, PPFIA2, PPM1L, PPP2R2B, PPP3CA, PPP3CB, PPP6R2, PPT1, PRDM16, PRDX2, PRKAA1, PRKACA, PRKACB, PRKAR1B, PRKAR2B, PRKCA, PRKCB, PRKCD, PRKCE, PRKCG, PRKCQ, PRKD1, PRKD2, PROX1, PRR5, PSEN1, PSEN2, PSIP1, PSMB2, PSMD14, PTEN, PTGER4, PTGS2, PTK2, PTPN1, PTPN11, PTPN6, PTPRC, PTPRD, PTPRE, PTPRJ, PTPRS, PTPRT, PTPRZ1, RAB32, RABL2B, RAC1, RAD21, RAF1, RAG1, RANGAP1, RAP1A, RAPGEF4, RARA, RARB, RB1, RBP4, RBX1, REL, RELA, RELB, RELN, RGS12, RHOA, RHOB, RIBC2, RIMS1, RIPK2, RNASE1, RORA, RORB, RPH3A, RPH3AL, RPL3, RPS19BP1, RPS6KA5, RRP7A, RTL6, RTN4, RTN4RL1, RUNX1, RUNX1T1, RXRA, RYR2, SACK1F, SAMM50, SAMSN1, SBF1, SCARB1, SCN5A, SCN8A, SCUBE1, SELENOO, SELENOP, SELL, SEMA3A, SEMA4F, SEMA5B, SEPTIN3, SERHL2, SERINC5, SERPINE1, SERPINF1, SET, SEZ6, SFRP1, SGIP1, SGSM3, SH3BP1, SHANK3, SHC1, SHH, SHISA8, SHISAL1, SIN3A, SIRAL2, SIRT1, SKAP2, SKI, SKIL, SKP1, SLC16A3, SLC16A8, SLC17A6, SLC17A7, SLC18A2, SLC24A2, SLC25A17, SLC34A2, SLC38A2, SLC8A1, SLC8A2, SLCO2A1, SMAD1, SMAD2, SMAD3, SMAD4, SMAD6, SMAD7, SMARCA2, SMARCA4, SMARCC1, SMC1B, SMC3, SMC6, SMDT1, SMPD3, SNAP25, SNCA, SNCB, SNRPB, SNU13, SOAT2, SOBP, SOCS1, SOCS2, SOCS3, SOD1, SON, SORBS1, SORL1, SOS1, SOX10, SOX11, SOX2, SOX4, SOX6, SOX9, SP1, SPHKAP, SPI1, SPP1, SPTA1, SPTB, SRC, SREBF1, SREBF2, SRF, SRGAP3, SSBP2, ST13, ST18, ST6GALNAC5, ST8SIA5, STAG1, STAT3, STAT4, STAT5A, STAT5B, STAT6, STK24, STMN2, STUB1, STXBP5L, SUFU, SULT4A1, SUMO1, SUMO2, SUMO3, SUMO4, SUN2, SYCE3, SYK, SYNE1, SYNGR1, SYNJ2, SYT1, SYT5, TAB1, TAFA5, TAMALIN, TBC1D22A, TBX20, TBX3, TBX5, TBXA2R, TCF20, TCF3, TCF4, TCF7, TCF7L1, TDG, TEF, TFAP2A, TFAP2B, TGFB1, TGFB2, TGFB3, TGFBR1, TGFBR2, TGFBR3, THBS1, THRA, THRB, THSD7A, TIAM1, TIAM2, TIMM10, TIMM9, TIMP3, TIPARP, TLE3, TLE4, TLN1, TLR3, TLR4, TMEFF2, TMEM184B, TMSB10, TNF, TNFAIP2, TNFAIP3, TNFRSF13B, TNFRSF13C, TNFSF4, TNIK, TNNT1, TNR, TNRC6B, TOB2, TOMM22, TOMM40, TOMM40L, TOMM70, TOX3, TP53, TRABD, TRAF1, TRAF2, TRAF5, TRAF6, TREML4, TRIM28, TRIOBP, TRMU, TRPS1, TSC1, TSG101, TSPO, TTC38, TTLL1, TTLL12, TTLL8, TUBB2A, TUBGCP6, TYMP, TYMS, UBA52, UBC, UBE2D1, UBE2D2, UBE2D3, UBE2D4, UBE2E1, UBE2E2, UBE2E3, UBE2I, UBE3A, UNC5B, UNC5C, UPK3A, UQCRQ, VAV1, VDAC1, VDAC3, VDR, VEGFA, VPS37B, WBP2NL, WIPF3, WNT3, WNT5A, WNT7B, WWOX, WWP2, XCL1, XPNPEP3, XRCC6, XYLT1, YBX1, YES1, YWHAB, YWHAE, YWHAQ, YWHAZ, ZBED4, ZBTB16, ZBTB20, ZC3H7B, ZEB1, ZEB2, ZFHX3, ZFP36L2, ZFPM1, ZFPM2, ZNF385B, ZNF618, ZNF804A, ZNF827

Column: media-1.xlsx-ST3_PoPS_genes-gene_symbol
Genes (1124): A4GALT, AAK1, ABCC9, ABCG1, ACE, ACO2, ACR, ACSL1, ACTA1, ACTB, ACTG1, ACTN1, ACTN4, ACVR1B, ACVR2A, ACVR2B, ADA, ADAM17, ADAMTS20, ADARB2, ADCY1, ADCY2, ADCY8, ADD1, ADD2, ADGRB3, ADGRL3, ADGRV1, ADM2, ADSL, AFF3, AGFG1, AGO2, AGT, AGTR1, AHR, AKT1, AKT3, ALDH1A1, ALDOC, ALG12, AMPH, ANAPC2, ANGPT1, ANK1, ANK3, ANKRD54, ANKS1B, ANXA1, AP2A1, AP2B1, AP2S1, APBA1, APBA2, APC, APOA1, APOA2, APOA5, APOB, APOBEC3A, APOBEC3B, APOBEC3C, APOBEC3D, APOBEC3F, APOBEC3G, APOBEC3H, APOC1, APOC3, APOE, APOM, APP, ARF3, ARFGAP3, ARGLU1, ARHGAP8, ARHGDIB, ARID5B, ARRB1, ARSA, ASTN2, ATF4, ATP10A, ATP2B1, ATP2B2, ATP5F1B, ATP5MGL, ATXN1, ATXN10, AURKB, AXL, B4GALT1, BAD, BAIAP2L2, BATF, BAX, BBS4, BCL11A, BCL11B, BCL2, BCL2L11, BCL3, BCL6, BDNF, BHLHE40, BIK, BLOC1S1, BMP4, BMPR2, BRCA1, BRD1, C1QA, C1QB, C1QTNF4, C1orf56, C22orf23, CACNA1A, CACNA1B, CACNA1C, CACNA1D, CACNA1E, CACNA1I, CACNA2D1, CACNB1, CACNB2, CACNB4, CACNG8, CADM2, CADPS, CADPS2, CALM1, CALM2, CALR, CAMK2A, CAMK2B, CAMK2N1, CAMK4, CASP1, CASP3, CASP5, CAV1, CBFA2T3, CBL, CBLN2, CBX6, CBX7, CBY1, CCDC134, CCDC88A, CCK, CCND1, CCND2, CCR2, CCR6, CCR7, CD14, CD209, CD226, CD247, CD28, CD2AP, CD34, CD36, CD38, CD3E, CD3G, CD4, CD44, CD47, CD55, CD68, CD74, CD83, CD8A, CDC20, CDC42EP1, CDH1, CDH5, CDH6, CDK1, CDK4, CDK5, CDK5R1, CDK6, CDKN1A, CDKN1B, CDKN1C, CDKN2A, CDKN2C, CDKN2D, CDPF1, CEBPB, CELF1, CELF2, CELF3, CELF4, CELSR1, CENPM, CEP55, CERK, CETP, CFD, CH25H, CHADL, CHD4, CHD5, CHD7, CHKB, CHN1, CHN2, CHST1, CIMAP1B, CKB, CLASP2, CLEC4E, CLU, CNN2, CNR1, CNTN4, COL1A1, COL1A2, COX4I2, COX7A2L, CPA3, CPED1, CPNE5, CPT1B, CREB1, CREBBP, CRELD2, CREM, CRIP2, CRYAB, CSDC2, CSF1R, CSF2, CSK, CSNK1E, CTLA4, CTNNA2, CTNNB1, CTNND2, CTSL, CUBN, CUL1, CUL3, CX3CR1, CXCL10, CXCL12, CXCR6, CYB5R3, CYLD, CYP2D6, DAB1, DAB2, DBN1, DCC, DDIT3, DDX17, DENND6B, DESI1, DGKI, DGKZ, DLC1, DLG1, DLG2, DLG4, DLGAP1, DLGAP2, DLL4, DLX2, DMC1, DNAJB7, DNAJC11, DNAL4, DNM1, DNM2, DOCK3, DPEP1, DPYSL2, DRD2, DRD3, DRD4, DSCAM, DSCAML1, DST, DUSP4, DUSP5, DUSP6, DVL1, EBF1, ECE1, EFCAB6, EGFR, EGR1, EIF3L, ELAVL3, ELOVL4, EML5, ENG, ENTHD1, EOMES, EP300, EPB41L3, EPHA3, EPHA4, EPHB6, EPS15, ERBB3, ERBB4, ESR1, ESR2, EZH2, FAM227A, FANCC, FAS, FASN, FBLN1, FCER1A, FCER1G, FGF10, FGF14, FGFR2, FGFR3, FKBP1A, FLI1, FLT1, FMN2, FN1, FOS, FOSL2, FOXA2, FOXP1, FOXP2, FRMD4A, FRMD5, FSCN1, FURIN, FYN, FZR1, G3BP2, GABRA1, GABRA2, GABRA5, GABRB1, GABRB2, GABRB3, GABRD, GABRG2, GABRG3, GADD45B, GALR3, GAPDH, GATA3, GATA4, GATA6, GATAD2B, GBP5, GCAT, GCDH, GCG, GCH1, GDNF, GFAP, GFER, GFPT2, GGA1, GIMAP5, GLI3, GNAI2, GNAI3, GNAO1, GNAS, GNB1, GNB2, GNB3, GNB4, GOLGA3, GPM6A, GPR141, GPR183, GPX2, GPX4, GRAMD4, GRAP2, GRB2, GRIA1, GRIA2, GRIA4, GRID2, GRIK2, GRIK3, GRIN1, GRM5, GRM7, GSK3B, GTPBP1, GTSE1, H1-0, H1-5, H2AZ1, H2AZ2, H2BC21, H3C1, H4C1, HAND2, HDAC1, HDAC10, HDAC2, HDAC4, HDAC5, HDAC9, HES1, HHEX, HIF1A, HIPK2, HLA-DQA1, HLA-DQB1, HLA-DRB1, HLA-G, HMGA2, HMGB1, HMOX1, HNF4A, HNRNPA1, HNRNPH1, HNRNPK, HOMER1, HOXA5, HP, HSD11B2, HSP90AA1, HSP90AB1, HSPA4, HSPA5, HSPA6, HSPB1, HSPD1, HSPG2, HTT, ICAM1, ICOS, ID4, IFITM3, IFNG, IFNGR1, IGF1, IGF1R, IGF2, IGF2BP2, IGF2R, IGFBP3, IGFBP4, IGFBP7, IGSF6, IKZF1, IL10, IL12A, IL12B, IL12RB1, IL17A, IL17REL, IL18, IL18R1, IL18RAP, IL1B, IL2, IL20RB, IL23A, IL23R, IL27RA, IL4, IL4R, IL6, IL6ST, ILK, INF2, INHA, INPP5D, INS, INSR, IRAG2, IRAK2, IRF1, IRF4, IRF8, IRS1, ITCH, ITGA1, ITGA4, ITGA5, ITGAM, ITGAV, ITGB1, ITGB2, ITGB3, ITGB7, ITPR1, JAK1, JAK2, JAK3, JOSD1, JUN, JUNB, KALRN, KCNB2, KCNC2, KCND2, KCND3, KCNIP4, KCNJ3, KCNJ4, KCNMA1, KCNN4, KDELR3, KEAP1, KIAA0930, KIF1A, KIF5A, KIF5C, KIRREL3, KIT, KLC1, KLC2, KLF2, KLHDC7B, KLHL21, KMT2A, L3MBTL2, LAMA1, LAMA2, LAMB1, LAMC1, LAPTM5, LAT, LATS1, LCAT, LCP2, LDB1, LDB2, LDLR, LDLRAP1, LEF1, LEP, LEPR, LETM1, LGALS1, LGALS2, LHX5, LHX9, LIF, LIMD2, LIPC, LIPG, LMF2, LMNA, LPIN1, LPL, LRP1, LRP6, LRRC7, LRRK2, LSAMP, LSR, LTB, LUC7L3, LYN, MACROD2, MAD1L1, MADD, MAF, MAFF, MAGI2, MAML1, MAML3, MAN2A1, MAP3K7, MAPK1, MAPK10, MAPK11, MAPK12, MAPK14, MAPK3, MAPK8, MAPK8IP2, MAPK9, MAPT, MARK1, MARK2, MCAT, MCHR1, MCTP1, MDGA2, MECOM, MEF2A, MEF2C, MEFV, MEI1, MEIS2, MEN1, MGAT3, MGLL, MICAL2, MICALL1, MIDN, MIEF1, MIOX, MLC1, MLH1, MME, MMP16, MOV10L1, MPPED1, MRTFA, MS4A4A, MSH3, MSI2, MSRA, MT1E, MT1G, MTA2, MTOR, MVB12B, MYC, MYH11, MYO3B, MYO5A, MYOCD, MYOD1, MYT1L, NAGA, NALF1, NCAM1, NCAM2, NCAPH2, NCF4, NCK2, NCKAP1L, NCOA6, NCOR1, NCOR2, NDEL1, NDUFA6, NECTIN2, NEDD4, NEDD4L, NEGR1, NELL1, NEUROD1, NF1, NFAM1, NFATC2, NFIB, NFIL3, NFIX, NFKB1, NFKB2, NFKBIA, NFKBIZ, NIPBL, NKX2-2, NKX2-5, NLGN1, NLRP3, NME3, NME4, NOD2, NOG, NOL12, NOS3, NOTCH1, NOTCH2, NOVA1, NPAS3, NPC1, NPEPPS, NPR3, NPTXR, NR1H3, NR2F2, NR3C1, NR4A1, NR4A2, NR4A3, NRCAM, NRG1, NRP1, NRXN1, NRXN3, NT5C, NTRK2, NTRK3, NUMA1, NUP50, NUPR1, OGA, OLIG1, OLIG2, OLR1, OPCML, OTX2, PABPC1, PACSIN2, PAFAH1B1, PAMR1, PANX2, PARK7, PARVB, PARVG, PBX3, PCDH15, PCDH17, PCDH7, PCDH9, PCDHGA1, PCDHGA11, PCDHGA12, PCDHGA2, PCDHGA4, PCDHGA6, PCDHGA7, PCDHGA8, PCDHGA9, PCDHGB2, PCDHGB3, PCDHGB4, PCDHGB6, PCDHGB7, PCSK1, PCSK2, PCSK7, PDE10A, PDE11A, PDE1B, PDE4B, PDE4D, PDGFB, PDGFRA, PDGFRB, PDXP, PFKFB3, PFN1, PHACTR1, PHB2, PHETA2, PHF21B, PHF5A, PICK1, PIK3C2A, PIK3R1, PIM1, PIM3, PINK1, PKDREJ, PKIA, PKIB, PLA2G6, PLA2G7, PLAC8, PLAUR, PLCB1, PLCB4, PLCG1, PLCG2, PLEK, PLG, PLK1, PLPP3, PLXNA2, PLXNA4, PLXNB2, PMAIP1, PML, PMM1, PNPLA3, PNPLA5, POLDIP3, POLR2F, POLR3H, POU3F2, PPARA, PPARG, PPARGC1A, PPARGC1B, PPFIA2, PPM1L, PPP2R2B, PPP3CA, PPP3CB, PPP6R2, PPT1, PRDM16, PRDX2, PRKAA1, PRKACA, PRKACB, PRKAR1B, PRKAR2B, PRKCA, PRKCB, PRKCD, PRKCE, PRKCG, PRKCQ, PRKD1, PRKD2, PROX1, PRR5, PSEN1, PSEN2, PSIP1, PSMB2, PSMD14, PTEN, PTGER4, PTGS2, PTK2, PTPN1, PTPN11, PTPN6, PTPRC, PTPRD, PTPRE, PTPRJ, PTPRS, PTPRT, PTPRZ1, RAB32, RABL2B, RAC1, RAD21, RAF1, RAG1, RANGAP1, RAP1A, RAPGEF4, RARA, RARB, RB1, RBP4, RBX1, REL, RELA, RELB, RELN, RGS12, RHOA, RHOB, RIBC2, RIMS1, RIPK2, RNASE1, RORA, RORB, RPH3A, RPH3AL, RPL3, RPS19BP1, RPS6KA5, RRP7A, RTL6, RTN4, RTN4RL1, RUNX1, RUNX1T1, RXRA, RYR2, SACK1F, SAMM50, SAMSN1, SBF1, SCARB1, SCN5A, SCN8A, SCO2, SCUBE1, SELENOO, SELENOP, SELL, SEMA3A, SEMA4F, SEMA5B, SEPTIN3, SERHL2, SERINC5, SERPINE1, SERPINF1, SET, SEZ6, SFRP1, SGIP1, SGSM3, SH3BP1, SHANK3, SHC1, SHH, SHISA8, SHISAL1, SIN3A, SIRAL2, SIRT1, SKAP2, SKI, SKIL, SKP1, SLC16A3, SLC16A8, SLC17A6, SLC17A7, SLC18A2, SLC24A2, SLC25A17, SLC34A2, SLC38A2, SLC8A1, SLC8A2, SLCO2A1, SMAD1, SMAD2, SMAD3, SMAD4, SMAD6, SMAD7, SMARCA2, SMARCA4, SMARCC1, SMC1B, SMC3, SMC6, SMDT1, SMPD3, SNAP25, SNCA, SNCB, SNRPB, SNU13, SOAT2, SOBP, SOCS1, SOCS2, SOCS3, SOD1, SOD2, SON, SORBS1, SORL1, SOS1, SOX10, SOX11, SOX2, SOX4, SOX6, SOX9, SP1, SPHKAP, SPI1, SPP1, SPTA1, SPTB, SRC, SREBF1, SREBF2, SRF, SRGAP3, SSBP2, ST13, ST18, ST6GALNAC5, ST8SIA5, STAG1, STAT3, STAT4, STAT5A, STAT5B, STAT6, STK24, STMN2, STUB1, STXBP5L, SUFU, SULT4A1, SUMO1, SUMO2, SUMO3, SUMO4, SUN2, SYCE3, SYK, SYNE1, SYNGR1, SYNJ2, SYT1, SYT5, TAB1, TAFA5, TAMALIN, TBC1D22A, TBX20, TBX3, TBX5, TBXA2R, TCF20, TCF3, TCF4, TCF7, TCF7L1, TDG, TEF, TFAP2A, TFAP2B, TGFB1, TGFB2, TGFB3, TGFBR1, TGFBR2, TGFBR3, THBS1, THRA, THRB, THSD7A, TIAM1, TIAM2, TIMM10, TIMM23, TIMM9, TIMP3, TIPARP, TLE3, TLE4, TLN1, TLR3, TLR4, TMEFF2, TMEM184B, TMSB10, TNF, TNFAIP2, TNFAIP3, TNFRSF13B, TNFRSF13C, TNFSF4, TNIK, TNNT1, TNR, TNRC6B, TOB2, TOMM22, TOMM40, TOMM40L, TOMM70, TOX3, TP53, TRABD, TRAF1, TRAF2, TRAF5, TRAF6, TREML4, TRIM28, TRIOBP, TRMU, TRPS1, TSC1, TSG101, TSPO, TTC38, TTLL1, TTLL12, TTLL8, TUBB2A, TUBGCP6, TYMP, TYMS, UBA52, UBC, UBE2D1, UBE2D2, UBE2D3, UBE2D4, UBE2E1, UBE2E2, UBE2E3, UBE2I, UBE3A, UNC5B, UNC5C, UPK3A, UQCRQ, VAV1, VDAC1, VDAC3, VDR, VEGFA, VPS37B, WBP2NL, WIPF3, WNT3, WNT5A, WNT7B, WWOX, WWP2, XCL1, XPNPEP3, XRCC6, XYLT1, YBX1, YES1, YWHAB, YWHAE, YWHAQ, YWHAZ, ZBED4, ZBTB16, ZBTB20, ZC3H7B, ZEB1, ZEB2, ZFHX3, ZFP36L2, ZFPM1, ZFPM2, ZNF385B, ZNF618, ZNF804A, ZNF827

Column: media-1.xlsx-ST10_CancerGenes-ensemblID
Genes (465): A1CF, ACOXL, ADAM29, ADAMTS17, ADCY3, ADCY9, ADGRG1, ADSS1, AFM, AK5, ALDH9A1, ALK, ALX4, ANO9, ANXA13, API5, APOBEC3A, AQP4, ARC, ARHGEF28, ARHGEF5, ARMC2, ARRDC3, ASTN2, ATAD5, ATAT1, ATF1, ATF7IP, ATM, ATP2B1, ATXN1, B3GAT1, B9D2, BABAM1, BAIAP2L1, BARX2, BCAR1, BCAS1, BCL2, BCL2L11, BIK, BLTP3A, BMP2, BMP4, BMP5, BNC2, BOD1, BRCA2, BRSK1, BSN, C16orf95, CABLES2, CASD1, CASP8, CBX8, CCDC170, CCDC54, CCDC88C, CCDC91, CCHCR1, CCND1, CCND2, CCNE1, CD34, CDC14A, CDCA7, CDCA7L, CDH1, CDH2, CDKN1A, CDKN1B, CDKN2C, CDYL2, CEP120, CEP55, CFAP20DC, CFAP44, CGA, CHD1, CHD3, CHMP4C, CHRDL2, CHRNA3, CHRNA5, CHST9, CIBAR2, CITED4, CLDN11, CLMP, CLPTM1L, CMYA5, COL15A1, COL23A1, COL4A2, COL8A1, COPRS, COPS2, COX18, CPEB4, CREB3L1, CREB5, CTPS1, CUX1, CUX2, CYP17A1, CYP2A6, DAB2IP, DACT1, DCLRE1B, DFFA, DLX2, DNAJC7, DNMT3B, DOCK2, DPF3, DSCC1, DUSP10, DUSP4, EBF1, EBF2, EEFSEC, EGFR, EHBP1, EIF3H, ELL, EMSY, EPAS1, EPHX2, EPSTI1, ERC2, ERICH4, ERMARD, ESR1, ESRRG, ETAA1, EXO1, FADS1, FAF1, FAR2, FASTKD4, FBRSL1, FBXL13, FBXO32, FERMT1, FERMT2, FGF10, FGFR2, FKBP5, FLACC1, FMN1, FOXF1, FOXI1, FOXP1, FRY, FTO, GAREM1, GATA3, GATAD2A, GDF7, GIPR, GMNC, GNAL, GNB1L, GOLPH3L, GPX6, GREM1, GRHL1, GRHL2, GRP, GSTM4, HABP2, HAO1, HAUS6, HHIP, HLA-DOA, HLA-DQA1, HLA-DRA, HNF4G, HOXB13, HOXD3, HSCB, HSPA4, HTR3B, ID2, INCENP, INHBB, INPP4B, IRX5, ITGA6, ITGB8, JADE2, KCNMB4, KCNN3, KCNN4, KCNU1, KCTD1, KDM4C, KLF12, KLF2, KLF4, KLF5, KLHDC7A, KLK2, KNL1, KRCC1, KREMEN1, KRT8, KRTAP4-8, L3MBTL3, LAMA3, LAMC1, LARP4B, LGR6, LIMA1, LIME1, LMO4, LMTK2, LMX1B, LPAR1, LRATD2, LRRIQ4, LSP1, LURAP1, MAF, MAP3K1, MAP4K3, MARCHF11, MARCHF8, MARK1, MBD2, MBNL1, MCF2L, MCM8, MDM4, MECOM, MEIS1, METRNL, MKLN1, MLLT10, MLPH, MMP14, MMP7, MOB2, MPZL2, MRPS18A, MRPS30, MSI1, MSTO1, MTMR11, MXD1, MYC, MYEOV, MYL3, MYNN, MYO1B, MYO9B, MZF1, NABP1, NACC1, NAT2, NEDD9, NEK10, NEUROG3, NOC2L, NOL10, NOS1, NOTCH4, NPVF, NR5A2, NRBF2, NRG1, NRIP1, NT5E, NTN4, NTRK2, NUDT12, OSR1, OVOL1, P3H2, P4HA2, PAH, PAX5, PAX9, PCM1, PCNT, PDCD6, PDE4D, PDGFD, PDLIM5, PDX1, PHF21B, PHGDH, PHLDA3, PIDD1, PIGU, PILRB, PIP4K2A, PIRT, PITX1, PKNOX2, PLCL1, PLEKHG6, PLEKHM1, POGLUT3, POLD3, POLR3C, POU2AF3, POU2F2, POU5F1B, PPFIBP2, PPM1K, PRC1, PRDM6, PREX1, PRICKLE1, PRIM1, PSCA, PTCH1, PTGER4, PTHLH, PTPN1, PTPRT, RAD51B, RALB, RANBP9, RASSF3, RBBP8, RBBP8NL, RBFOX1, RBMS3, RCCD1, RETREG3, RFX7, RGS17, RHPN2, RIN3, RNASET2, RNF144B, RNLS, RPS23, RSPO1, SALL3, SAPCD1, SCARB1, SCG5, SEC11C, SEMA6D, SETBP1, SF3A3, SGSM3, SH2B3, SIDT1, SIK3, SIN3A, SKAP1, SLC14A1, SLC14A2, SLC22A3, SLC25A21, SLC25A26, SLC25A28, SLC25A37, SLC39A11, SLC6A12, SLC6A15, SLC6A18, SLCO2A1, SMAD7, SMAD9, SMARCAD1, SMC2, SMOC2, SNAPC5, SOX4, SP8, SPINT2, SPTY2D1, SQOR, SSPN, STARD13, STAT3, STAT6, STC1, STK25, STN1, STXBP4, SUGCT, SUPT4H1, SURF6, SYNE1, SYNPO2, TAB2, TACC3, TANC1, TASOR2, TAX1BP1, TBX3, TBX5, TCF4, TCF7L2, TEKT5, TENT5C, TERT, TET2, TGFBR2, TH, TIPARP, TIPIN, TLL1, TLR10, TMBIM1, TMTC2, TNFRSF10B, TNFSF10, TNPO1, TNRC6B, TNS1, TNS3, TOGARAM2, TOR1A, TOX2, TOX3, TP63, TPD52L3, TRIM8, TRPC6, TRPS1, TSHZ1, TSHZ3, TSPAN17, TTBK1, TTC22, TTC28, TTC9, TTLL1, TUBA1C, UBAP2, USP31, USP8, UTS2, VAMP8, VGLL3, VPS53, VTI1A, WNK1, WNT4, WNT7B, XBP1, ZBED6, ZBTB38, ZEB2, ZFHX4, ZFP36L2, ZFPM2, ZMIZ1, ZNF184, ZNF217, ZNF365, ZNF37A, ZNF596, ZNF619, ZNF621, ZNF652, ZNRF3, ZRANB1

Column: media-1.xlsx-ST10_CancerGenes-Gene_Name
Genes (467): A1CF, ACOXL, ADAM29, ADAMTS17, ADCY3, ADCY9, ADGRG1, ADSS1, AFM, AK5, ALDH9A1, ALG9, ALK, ALX4, ANO9, ANXA13, API5, APOBEC3A, AQP4, ARC, ARHGEF28, ARHGEF5, ARMC2, ARRDC3, ASTN2, ATAD5, ATAT1, ATF1, ATF7IP, ATM, ATP2B1, ATXN1, B3GAT1, B9D2, BABAM1, BAIAP2L1, BARX2, BCAR1, BCAS1, BCL2, BCL2L11, BIK, BLTP3A, BMP2, BMP4, BMP5, BNC2, BOD1, BRCA2, BRSK1, BSN, C16orf95, CABLES2, CASD1, CASP8, CBX8, CCDC170, CCDC54, CCDC88C, CCDC91, CCHCR1, CCND1, CCND2, CCNE1, CD34, CDC14A, CDCA7, CDCA7L, CDH1, CDH2, CDKN1A, CDKN1B, CDKN2C, CDYL2, CEP120, CEP55, CFAP20DC, CFAP44, CGA, CHD1, CHD3, CHMP4C, CHRDL2, CHRNA3, CHRNA5, CHST9, CIBAR2, CITED4, CLDN11, CLMP, CLPTM1L, CMYA5, COL15A1, COL23A1, COL4A2, COL8A1, COPRS, COPS2, COX18, CPEB4, CREB3L1, CREB5, CTPS1, CUX1, CUX2, CYP17A1, CYP2A6, DAB2IP, DACT1, DCLRE1B, DFFA, DLX2, DNAJC7, DNMT3B, DOCK2, DPF3, DSCC1, DUSP10, DUSP4, EBF1, EBF2, EEFSEC, EGFR, EHBP1, EIF3H, ELL, EMSY, EPAS1, EPHX2, EPSTI1, ERC2, ERICH4, ERMARD, ESR1, ESRRG, ETAA1, EXO1, FADS1, FAF1, FAR2, FASTKD4, FBRSL1, FBXL13, FBXO32, FERMT1, FERMT2, FGF10, FGFR2, FKBP5, FLACC1, FMN1, FOXF1, FOXI1, FOXP1, FRY, FTO, GAREM1, GATA3, GATAD2A, GDF7, GIPR, GMNC, GNAL, GNB1L, GOLPH3L, GPX6, GREM1, GRHL1, GRHL2, GRP, GSTM4, HABP2, HAO1, HAUS6, HHIP, HLA-DOA, HLA-DQA1, HLA-DRA, HNF1B, HNF4G, HOXB13, HOXD3, HSCB, HSPA4, HTR3B, ID2, INCENP, INHBB, INPP4B, IRX5, ITGA6, ITGB8, JADE2, KCNMB4, KCNN3, KCNN4, KCNU1, KCTD1, KDM4C, KLF12, KLF2, KLF4, KLF5, KLHDC7A, KLK2, KNL1, KRCC1, KREMEN1, KRT8, KRTAP4-8, L3MBTL3, LAMA3, LAMC1, LARP4B, LGR6, LIMA1, LIME1, LMO4, LMTK2, LMX1B, LPAR1, LRATD2, LRRIQ4, LSP1, LURAP1, MAF, MAP3K1, MAP4K3, MARK1, MBD2, MBNL1, MCF2L, MCM8, MDM4, MECOM, MEIS1, METRNL, MKLN1, MLLT10, MLPH, MMP14, MMP7, MOB2, MPZL2, MRPS18A, MRPS30, MSI1, MSMB, MSTO1, MTMR11, MXD1, MYC, MYEOV, MYL3, MYNN, MYO1B, MYO9B, MZF1, NABP1, NACC1, NAT2, NEDD9, NEK10, NEUROG3, NOC2L, NOL10, NOS1, NOTCH4, NPVF, NR5A2, NRBF2, NRG1, NRIP1, NT5E, NTN4, NTRK2, NUDT12, OSR1, OVOL1, P3H2, P4HA2, PAH, PAX5, PAX9, PCM1, PCNT, PDCD6, PDE4D, PDGFD, PDLIM5, PDX1, PHF21B, PHGDH, PHLDA3, PIDD1, PIGU, PILRB, PIP4K2A, PIRT, PITX1, PKNOX2, PLCL1, PLEKHG6, PLEKHM1, POGLUT3, POLD3, POLR3C, POU2AF3, POU2F2, POU5F1B, PPFIBP2, PPM1K, PRC1, PRDM6, PREX1, PRICKLE1, PRIM1, PRR33, PSCA, PTCH1, PTGER4, PTHLH, PTPN1, PTPRT, RAD51B, RALB, RANBP9, RASSF3, RBBP8, RBBP8NL, RBFOX1, RBMS3, RCCD1, RETREG3, RFX7, RGS17, RHPN2, RIN3, RNASET2, RNF144B, RNLS, RPS23, RSPO1, SALL3, SAPCD1, SCARB1, SCG5, SEC11C, SEMA6D, SETBP1, SF3A3, SGSM3, SH2B3, SIDT1, SIK3, SIN3A, SKAP1, SLC14A1, SLC14A2, SLC22A3, SLC25A21, SLC25A26, SLC25A28, SLC25A37, SLC39A11, SLC6A12, SLC6A15, SLC6A18, SLCO2A1, SMAD7, SMAD9, SMARCAD1, SMC2, SMOC2, SNAPC5, SOX4, SP8, SPINT2, SPTY2D1, SQOR, SSPN, STARD13, STAT3, STAT6, STC1, STK25, STN1, STXBP4, SUGCT, SUPT4H1, SURF6, SYNE1, SYNPO2, TAB2, TACC3, TANC1, TASOR2, TAX1BP1, TBX3, TBX5, TCF4, TCF7L2, TEKT5, TENT5C, TERT, TET2, TGFBR2, TH, TIPARP, TIPIN, TLL1, TLR10, TMBIM1, TMTC2, TNFRSF10B, TNFSF10, TNPO1, TNRC6B, TNS1, TNS3, TOGARAM2, TOR1A, TOX2, TOX3, TP63, TPD52L3, TRIM8, TRPC6, TRPS1, TSHZ1, TSHZ3, TSPAN17, TTBK1, TTC22, TTC28, TTC9, TTLL1, TUBA1C, UBAP2, USP31, USP8, UTS2, VAMP8, VGLL3, VPS53, VTI1A, WNK1, WNT4, WNT7B, XBP1, ZBED6, ZBTB38, ZEB2, ZFHX4, ZFP36L2, ZFPM2, ZMIZ1, ZNF184, ZNF217, ZNF365, ZNF37A, ZNF596, ZNF619, ZNF621, ZNF652, ZNRF3, ZRANB1
